Paper: PMC12521039
Gene lists read by software from the paper's tables and supplementary files (Rummagene). Names were converted to human gene symbols, whatever the organism studied; row order is not kept.

Column: ADPP-2025-8972067.nxml-Table_8-Formula
Genes (6): F10, F7, F8, F9, ATP5PF, F5

Column: ADPP-2025-8972067.nxml-Table_9-Formula
Genes (7): F10, SF3B2, F8, F7, F5, ATP5PF, F9
